Gene lists read by software from the paper's tables and supplementary files (Rummagene). Names were converted to human gene symbols, whatever the organism studied; row order is not kept.

Genes (22): ATR, BAX, CASP3, CCNE1, CCNG1, CD82, COP1, CYCS, DDB2, FAS, GADD45B, IGFBP3, MDM4, RPRM, RRM2, RRM2B, SESN1, SESN3, SFN, STEAP3, THBS1, ZMAT3
Column: oncotarget-06-19279-s003.xls-Supplementary_Excel_File_2-Name
Caption: primary RCC (Table 2). The TP53 pathway had 22 genes differentially expressed (Figure 3, **Supplementary Excel File 2**)

Paper: PMC4662490
